Paper: PMC9601604 (part 2 of 2)
Gene lists read by software from the paper's tables and supplementary files (Rummagene). Names were converted to human gene symbols, whatever the organism studied; row order is not kept.

Column: NIHMS1841143-supplement-SuppTable-2.xlsx-FOXO3-specific_targets-FOXO3-specific_targets_1218
Caption: the two networks (p = 4.24 × 10−125, Fisher’s exact test; Figure 3B and **Table S2**)
Genes (1201): MALT1, TMEM126B, PTPN12, CACNG2, TM7SF3, SSH1, MLF1, RAB27A, SGF29, PIGZ, PSMB2, ATP5MC3, DBNDD2, PRPF18, TMC3, DHX37, ERCC3, LYST, RIOK1, GPR61, IGHMBP2, HS3ST1, DNAJC5, THAP2, ULK2, ZNF248, HDDC3, TRNT1, VBP1, IARS1, RSU1, PPIA, C1QTNF1, SLC37A3, CCDC126, ZFP41, NOPCHAP1, BCL7C, RPGR, MRNIP, CLEC16A, MRPL21, MGMT, NUP93, DDX54, TSEN54, SLC19A3, ZBTB16, RGS20, TSC1, CACNG3, IGSF11, INTS6L, TF, ACVR2B, SEC23IP, SGCZ, SNX14, ASB6, LZTFL1, TMEM270, PEF1, ACSS1, GABRG1, CERK, CEP68, UBAC2, ANAPC2, KYAT3, UBTF, HECA, BAHCC1, POLR2J, NDC80, WAC, CCNH, TMEM38A, IQSEC3, PSMB5, NUB1, LAT2, UBN1, LRP1, HSPB2, KCNE5, ADD3, RPP14, YRDC, GPATCH3, UBIAD1, ANKS3, ADAMTS17, GBP4, CFAP119, BCL2L11, NECAP2, RB1CC1, KLHDC2, MAPK9, LARS2, MMP2, S100PBP, CIAO1, RALB, RAB8A, SAMD5, PHF8, TOR3A, ATP5MG, RNF2, GJA4, TST, AMMECR1L, ABHD18, EPHX1, TMEM97, CSNK2B, HASPIN, CDR2L, NRIP3, RASAL1, TTLL5, TMC8, BSDC1, VNN1, RPUSD1, VTN, MTMR7, ZNF282, IRS2, PRKCQ, FUT8, GPAA1, CIMIP2C, MAOA, CLNK, RPS14, HLA-DQB1, PCDH11X, LRCH4, TMEM127, MPZL3, COQ4, WDR41, LACTB, CEP15, PDE1C, BCL10, ABCA8, CENPQ, NEK9, FEM1C, SPDYE18, SLC39A12, RPS10, ATE1, GSTM5, COX11, RUVBL1, CXorf38, MAPK3, CCDC83, HDGFL2, EDEM2, PPP6C, TOPBP1, HSD17B12, C11orf24, ELOF1, RSAD1, DHRS7, HERC2, MLLT11, DDIT4L, ACOXL, RASGEF1B, CPSF4, TMEM50A, PPWD1, APOBEC1, NEIL1, DNAJC8, ISY1-RAB43, HDLBP, RIN2, SLC6A19, EXOC8, WDR54, KCNA10, GPLD1, TJP1, DDX42, VPS18, BCR, SDK2, BRD2, NEU3, HERPUD2, CLCN4, SLC35D3, COQ10A, PTBP1, OMG, CD44, SNTA1, DLD, TMEM126A, ARC, BNIP3L, DDX24, ZKSCAN5, CABIN1, ZNF354B, ABCC4, F8A1, METRNL, PLEKHO1, MORN1, UNC45A, MYO6, MOSPD2, TBX2, HERC4, SMYD3, PUF60, ZSCAN21, CRBN, WDR46, TRAF2, POLR2G, JUNB, CRYBA4, RNF150, FBXO36, ACY3, FBXO33, ZNF595, MYH8, MED28, GPR88, BRD3, ATP6V0B, ANKRD24, AARS2, CAPS2, NDRG3, USP19, FMR1, SCG3, SDC2, NUP50, NUMBL, ZNF629, TEX22, RIOK3, RNF121, MMP15, GFPT1, FBXO32, ZNF274, NWD1, AQP7, ATP5F1B, FBXO2, PSMD4, HLF, STX18, COBLL1, PSEN1, CDK8, LIPA, FURIN, RANBP3, PTTG1IP, TSN, TRAPPC5, SPCS2, TIMM13, DTWD1, RFESD, CADM1, GTF2H3, PSMF1, ITPA, AXIN1, ZNF574, BIVM, GPRC5C, DUT, ZFP36L2, EAF1, SLC71A2, RC3H1, SWAP70, TRIP12, KRCC1, NET1, LYRM2, MTMR12, RCCD1, RPS19BP1, MPZL2, NDUFA8, KLHL27, SVOP, RASIP1, SDHA, PURA, FCGR2A, CD81, SGO1, MED31, VASN, TAF1C, RABEPK, GCC1, FCHO2, ASCC2, POLDIP2, STX16, LOC102724560, ITCH, CTNS, CRY2, SCRN3, MFSD8, SLC26A6, VPREB1, ALDOC, STAT1, CFB, TTLL10, RNASEH2C, NUDC, GTF3C6, CHCHD5, NDUFA13, MYCBP, ZER1, SNPH, NTAN1, XPA, ARL2, TCP11L1, ABLIM2, TUBGCP5, MECR, SLC12A6, CCNE1, SSNA1, PLOD2, DUSP15, RELB, ZNF691, SLC10A6, PHYH, PRKACB, RNF103, PHYHD1, IRAK3, PSPC1, NFYC, RPS21, CAD, DNAI7, DPH2, NDUFC2, RTN1, MCM3AP, SMC6, MITD1, PRDM4, RFT1, GPR137B, CCDC34, SHARPIN, GPI, PHOSPHO2, CREB3L2, ADM, TBCD, XK, PPP1R13L, EIF2B1, XRN1, PTPRA, HOXA5, ZNF394, TBC1D10A, DDOST, CPEB1, VWC2, ASB3, SERINC5, LPO, ERMP1, F8A3, PIGQ, SPOUT1, NTHL1, RABGGTB, MFAP1, TBCE, PCMTD2, TUSC2, GCLC, BET1L, KIAA2012, IL4R, PAX6, MIA2, GAK, MRPL28, PIGC, HSPA4L, XKR5, SYT4, INPP4A, SLC38A3, PRR18, MAPK1, GNG5, APOM, C8orf33, COASY, TYK2, CNP, ATF7, PKMYT1, DDX52, HSD17B4, DFFB, ULK1, ITM2B, ETAA1, ZNF329, TCHP, PIP5K1C, RPIA, CCT6A, USP48, RHBDD3, ANKRD44, RNASEH2A, PRCP, ZNF395, CNOT6L, SIL1, NUP133, CEMIP2, TMEM170A, LYRM4, ALDH3B1, ANKRD2, CDT1, CAPZA1, RAD50, POLD2, BLOC1S1, SUDS3, IGFBP3, LSP1, QSOX1, LPIN1, CCDC28A, RSAD2, PUS7, SERPINE2, PIM3, GPM6A, PDXP, ANAPC4, RAC1, XKR7, ANKRD27, P2RX7, PEG3, METTL6, ZNF609, B3GALT4, SNRPB, PPAN, HMGCS2, CNDP2, PCDH7, YARS1, CD55, BBS2, MTRF1, TTC8, UHRF2, PBX3, RAB17, TIMM29, PLEKHM1, MMUT, PPP2R2D, ANKRD40, GRSF1, NPL, RER1, CPEB3, TOMM34, ZNF770, CLIP1, KLF10, NEK7, TRIM65, FAM234A, PGK1, EXOC3L1, THRSP, TEKTIP1, BTBD6, HSPB3, DSN1, HELZ, RNF168, GRK4, BAG3, STXBP4, CORO7, RDM1, POLR1H, RECQL4, BCAT2, ST7L, INPP5F, ANGPTL4, TBC1D13, PRDX2, GRK2, SLC25A23, PNPO, SLC29A1, CCDC47, APEH, SREBF1, FILIP1, IQCC, MCRS1, ATRX, BTBD7, FOXO4, ZNF653, PSEN2, H3-3A, CHERP, HM13, MAN1C1, UBE2F, TSPAN15, TXN, AKAP14, HSD17B8, KCNJ10, ANKRD28, RAB40B, RGS3, MRPS18B, GCSH, PDRG1, ASB1, RNPS1, TICAM1, GGNBP2, PNO1, TMEM176A, RNF38, ASCL2, TMED3, SLC7A6OS, FBXO22, ASPA, CREBBP, PAN3, GET1, FIS1, SLC39A13, DUS1L, SMYD4, TCF4, CENPK, WDR18, PABPC1, CAPN10, AK1, SLC15A4, SLC6A6, ABTB1, SSPN, ERGIC3, TBC1D15, OLFM1, DHX16, FAM8A1, CCRL2, SLC35F5, TUBA1B, TCEAL9, STEAP3, STUB1, DNAJA3, TAPBP, DORIP1, CRIM1, WAPL, GSTO1, CCDC59, MAFK, MYB, EDNRB, SEMA6D, SFTPC, GRIA2, MBD6, VPS52, NCAPG2, GBA2, LRRC56, GRIK5, ISLR2, ELK4, ERG28, INTS1, ALG14, C4B, TOP3B, DHFR, D2HGDH, AFMID, DGKG, PRMT7, SLC35H1, ARHGAP20, TUBGCP2, SEZ6L, ORAI1, NAPB, TRAFD1, RAB21, EVI2A, POLR3K, MFAP3, ITSN2, CMAS, TJP3, TSGA10, PRKAG1, SMURF1, RAE1, CPT1B, VKORC1L1, BET1, ANKRD13D, PEX3, MEN1, SCP2, GOSR1, FBXO16, POMT1, LUC7L2, CBL, VAV1, NUDT19, TMEM11, RAP2A, ZNG1A, SRP68, LIG4, ACAD8, BCL2L13, MTMR14, NEK5, TSC2, FOXJ1, CUTC, CASP8AP2, TRIM56, PDK2, PRKCA, HDHD3, SIGLEC15, FADS3, MRPS26, ZNF324, ERCC5, PPIE, CALR, THOC1, CD276, CNOT6, DYNLT3, HLA-A, MDFIC, TRIM46, MAX, CER1, INTS6, CAMTA1, RBAK, SGCE, TRABD, SLC5A6, DDX56, MIB2, ORAI2, FAS, NEGR1, MAGI2, CDKN2B, CDC37, DUSP23, NCOA2, SPON2, DNAJB13, RAB19, CASKIN1, DDIT3, PTPA, KCNA2, KREMEN2, C12orf60, CAT, KIF15, ITGB5, TXLNA, EMX2, CAMLG, THUMPD1, CIMIP6, PLCD4, ASPH, DDX46, LRRK2, ST3GAL3, SLC39A7, USP53, DYNC1LI2, SPATA1, SFXN5, TMEM175, ATP5F1D, FYCO1, HECTD3, REX1BD, GFOD1, SRM, PPP2R2B, GTF2H1, CD38, ATIC, VSTM2L, C1QTNF9B, UROD, TMEM147, CAMKK1, TRAP1, ACOT2, COX15, GRIN2A, ZFP1, GBX1, MED27, MLX, YWHAH, KCNIP3, H1-2, CARS1, DAAM1, USP2, TYRO3, ZNRD2, PXK, EFNA1, RGS9BP, RPL26, CSTF2T, CLEC3B, CLASP2, RAF1, NXT1, TBL3, F8A2, H2AJ, B3GNT3, PGGHG, SNAPC4, PPP1CB, CHTF18, FBXO44, METTL26, HUS1, BACC1, HSPA4, PIGT, EIF4E3, DECR2, OLIG2, SARDH, TDRD1, ACO1, CXCL10, MTMR11, INSIG1, ATP13A4, TSSC4, RAB3GAP1, ADAM8, ADAM12, PFDN5, NEDD8, INPPL1, TCEA1, CRIPT, KLHDC7A, PACS2, CTTN, NPHP1, RPS18, CTBP1, PLK4, P4HB, EVI5, SGSM2, TMEM138, TCF15, PTPN23, SLIT1, BCL7B, GCAT, GOLGA7, GLRA1, MPST, PMM2, ACAA2, PLEKHF1, IRF1, STK4, DBT, PDZD7, POGLUT2, KCNAB1, MED29, CD1D, SCN2A, C4A, TOP1, CHAF1B, TTC27, ZNF12, SSBP4, PAPSS1, ZFPM2, UTF1, RAB18, GSS, DNAAF10, FBXL6, CEP43, FARP1, TRMU, NDUFB11, SRL, SOX9, SMAD5, LRRTM4, MAZ, WNT9A, BCAN, TCTN2, CCDC66, AGT, ELF3, GZF1, MNAT1, UCP2, NME6, SPECC1L, SORCS2, C16orf90, RDH14, CDK5RAP3, ILRUN, PFKL, MXD4, ROPN1L, LRRC58, PMP22, AQP4, LRRC61, CHIC2, DNPEP, GNB1L, VAMP4, GALNT11, VWA1, SLC35E4, EEF1AKMT1, NHEJ1, ATP5MF-PTCD1, CRNKL1, LRRC42, MDM2, PIGS, FKBPL, HTR2B, ECRG4, H1-10, TENT2, KIAA0513, TBC1D10C, AAMP, ARHGAP26, FBXL13, ZW10, GNAI3, ALS2CL, ZNF667, TRPV1, PLP1, PLXNB3, INSR, SCRN2, ARMC10, TAOK3, PHKG1, SETX, PICALM, SKI, MPP3, TEKT4, LMTK1, PRDM1, NUP54, PTPN3, SLC25A10, KLHL18, TMCO6, COMTD1, EIPR1, TRPM7, CHKB, PDE1B, MRPL19, UQCRHL, TMEM183A, CHGA, FRG1, PRKAA1, BICD2, PCYT1A, RINT1, TNFSF15, C5orf52, EDIL3, TRAF3, WWTR1, MARS2, GFAP, EIF3G, HMX3, ARF5, PPP1R11, PVALB, CCDC127, CNOT4, NFKB2, TM4SF1, ZNF512, C15orf40, LRRC41, ABCA3, BRD10, SCAMP5, KCNQ3, WNT11, MTNR1A, HIBCH, SPTLC2, ZC3H14, FANCB, KY, NUDT5, C6orf47, MED21, KIAA0319L, UBE2V1, TMEM161A, ECD, PIGU, SLC38A1, PIK3AP1, NSMCE1, CD40, OSR2, NFIL3, MVD, HPS4, WDR76, CDK9, KLHL15, CD300LG, SLC25A42, KCTD7, CST3, PEBP1, MRPL16, TMEM101, UNC13A, SQSTM1, RBM17, FIBP, CCL13, KIF11, CACNA2D4, MRPL20, CTSF, IL17RB, CCDC91, EXOSC4, APBB3, SIRT6, MMP17, MKRN1, FRMPD1, MAFA, KPNA1, ASB16, STAG2, GALC, C8orf82, NUDT8, CNNM3, STARD5, RDH5, ZNF365, ZNF410, NCAM2, PEX6, MNS1, LYSMD2, UPF1, TXLNB, POLR3F, EBPL, COX17, LRRC24, MAF1, PPT2, LGALS8, NAGS, TESMIN, CCDC9B, SMARCA5, NOL12, FTO, KLHL12, ATP5IF1, KCNC1, ZNF598, CBLL1, TMIE, DBX2, NAT9, MRPL30, MMD, FZD8, MRPS5, CCS, AOX1, TOP1MT, DAP, MRPS15, CYC1, MSH3, TMEM44, AIFM3, NDOR1, KIF13A, ACADL, UBE4A, CNTD1, DCUN1D2, PSMA5, ZNF208, MRPS22, SELENOK, CEBPA, SH3BP5, CHORDC1, STK11, USP4, PNKD, CRYGC, ZBTB2, TRIM27, LHFPL3, CADM2, CASKIN2, MRPL45, PPP2CA, EOLA2, MRPL11, RNH1, BRSK2, RNASE10, MAPK8IP3, EXT1, ANKRD10, TEKT5, RNF149, PCGF3, TAF4, SERINC1, GAB1, DNAI3, HPS5, LRCH3, RWDD3, TNFAIP6, CORO7-PAM16, CCL5, TPD52L2, SLC27A6, ELOA, MAP3K10, SLC37A4, GPAM, PLSCR4, NUDT9, ELL2, TPBG, TRUB2, PPM1A, SUMO1, TBC1D1, RIF1, SH3GLB2, ZHX2, CLIC5, TPST2, MPHOSPH8, TNR, CPXM2, OTOF, TACC3, GPRIN3, RS1, PIGF, PRAF2, TMEM140, LAMA5, FUNDC1, GMFG, CNN2, USP29, FADD, ELK3, WDR44, H2AC1, GPR75-ASB3, C5orf34, RBL2, CHGB, IQCK, UBLCP1, BMAL1, AACS, RPAP1, ARRDC2, AP3S2, MRPL58, LSM12, RAB40C, ATXN7L2, TMTC1, ZNF471, TMEM176B, GPR179, ENTPD6, IMPACT, CD109, GAD1, CAGE1, DERL1, SNTG2, GDI2, PTBP2, HSBP1, ZFAND2A, NAV3, MRGPRE, RABIF, THAP11, MRPL40, FGF1, AKAP8, PIGB, DRC10, TCP11L2

Column: NIHMS1841143-supplement-SuppTable-3.xlsx-shared_upregulated-Genes_upregulated_in_the_absence_of_FOXO3_in_GSCs_and_aged_NSCs
Caption: between these conditions (p = 6.56 × 10−115 Fisher’s exact test; Figures7B and S9A–C; **Table S3**)
Genes (564): SSR4, LSM7, SFT2D1, AMDHD2, SNRNP25, PTRHD1, HTRA1, ZCCHC18, PLXNB3, CCNE2, RHOC, EPN3, MLLT11, ACTB, ATP6V0E1, RNF38, NOTCH4, RAMP2, TTC9B, PRELID1, EID2B, ZNF32, MRPS28, CFL1, PAFAH1B3, TUBB2A, PHYHIPL, MOSPD3, DPM2, THBS4, CSPG5, ATP6V0A1, PFN1, CUTA, ATF6B, S100A6, HAGHL, SFXN3, DUT, CTSA, FGF1, EOGT, ZCCHC3, CMTM5, GSTZ1, CKMT1A, B4GAT1, PTN, COX6B1, FANCL, ADI1, TENM3, SNX1, AIF1L, ACSBG1, SSR2, IER3IP1, LMAN2, ITM2B, VDAC3, BANF1, CHCHD2, CTXN1, LENG9, C1GALT1C1, ARMCX3, HEPACAM, SCAMP5, LDHB, OSTC, HIGD2A, ROMO1, TSPO, GUK1, GAA, TSPAN13, GPR155, XYLT2, ANAPC11, SLC26A4, EFCC1, AP1S1, TLCD1, PNKD, MGST3, GDPD1, CACNG4, TPI1, PLEKHB1, MRPS7, TUBA1A, POU3F4, PPT2, PIGX, TIMP2, VEGFB, UQCRQ, ENHO, MBD3, NDUFC1, PLOD2, PRCP, HDHD3, NT5C, CKS1B, NDUFV1, CRYAB, DDT, CPXM1, THRA, TMBIM4, WSCD1, PLEKHA1, FTH1, HHATL, GSTO1, NENF, PSMB3, GPR37L1, PDIA3, NDUFA3, SNRPD2, CDK5RAP3, RPS20, TEN1, MED11, TMA7, TUBB2B, PEA15, RGS8, CHURC1, RPS7, GSTM2, PSMB6, BSG, NPDC1, GSN, ZCRB1, TMEM38A, CCDC159, NDUFB6, COX4I1, COX14, SDF2L1, SCN1A, TBCB, FAM13C, E2F5, NDUFA13, LAMTOR5, PON2, SRP9, RAB11A, CD81, FAM219A, SF3B5, GDI1, SLC25A39, TMEM160, CHCHD5, TAPBP, LSP1, COX16, POLR2F, MYL6, BPNT1, PXMP2, SYNGR2, CRYM, C5orf15, CISD1, UQCRHL, LENG8, TRIM71, MRPS24, SCAND1, PRUNE2, RAB34, PARD6A, SLC39A6, LYRM4, LIPG, CTSZ, MED28, LAPTM4A, PARD6G, CTHRC1, PGLS, RPS17, CKAP4, PEBP1, TIMP4, COX6A1, SKP1, SEC22B, NEU4, NUDT3, HAPLN1, TSC22D4, TMOD2, TUSC2, BCAT2, NDUFC2, SYNGR1, ABCB9, RGCC, MZT1, ELMO3, TMEM256, TMEM41A, SDF2, B3GAT1, TNNT1, LRRN1, KCNIP2, BOC, MFAP2, COA5, BPGM, BBLN, TSPAN7, MRPS25, FAU, PDCL3, PSMG4, TIMM8B, SYPL1, TMEM234, TMEM101, NALF2, RNF180, MRPL24, REEP2, TMEM107, ALDH7A1, CLMB, ARL6IP5, SPCS2, RARB, CTSF, GDPD2, EIF1AX, EPDR1, CLN8, MAGED1, NDUFS8, BEX1, SLCO1C1, AP1S2, LAPTM4B, BCAP29, MPHOSPH6, NDUFA8, CBR3, GRM3, HINT1, GPX7, MSMO1, RNPC3, TMEM106C, CISD3, PMP22, ABRACL, NDUFB9, PHB1, STRADB, NDUFA11, SLC15A2, NIPSNAP3A, MAOB, MLC1, PFN2, TAGLN3, GTF2H5, STC1, LOXL1, NDUFAB1, NAPRT, HES5, SSR1, TMEM208, NDUFB8, NUDT8, GPR173, COX8A, SUMF1, GPRC5B, SAT2, CAMTA1, STMN3, RCC2, PSMA2, GDF11, ARL6IP1, ABHD14A, AP3S1, PLOD1, GPT, MRPL51, LAMTOR2, RPS27A, ARHGEF4, LPCAT1, GATM, IZUMO4, TIMM17B, ARL6IP4, FKBP10, RPL37A, HSPE1, AS3MT, DYNLT1, FXYD3, RAB31, BRD7, CHRNA1, NDUFB7, RPL21, MRPL54, STUB1, B3GALT6, UXS1, MALSU1, NHP2, APIP, PCDHB11, HIGD1A, EFEMP2, SLC46A3, ZNHIT1, ZNF428, TMEM230, TMEM203, FUNDC2, G0S2, PPP1R1B, ADM, HOPX, APRT, TMED9, TMEM170B, PTRH1, UCHL1, MFGE8, SLC25A29, MDK, RPAIN, F3, PRDX5, TMEM147, CHST8, CKMT1B, DOK5, LSM4, MMP1, SEC11C, PROCA1, BRI3, SLC39A13, TXNDC15, PHPT1, MRPL55, HES6, MRPL12, ADCYAP1R1, KAT2B, ATP6AP1, RGS2, ZNF521, NAA38, CHID1, NDUFA7, PPP1R14B, LSM2, CD320, ERLIN2, FABP5, PTTG1IP, PTTG1, CCDC80, PCBP4, WNT7B, COX7A2L, ASCL1, NTRK2, P3H3, TRAPPC1, GCSH, SCRG1, ACP2, SDHC, COMMD4, PSMB4, RABAC1, DBN1, TM2D3, MRPL20, COA4, DCHS1, VKORC1, FAM107A, BMP7, LHPP, BDH1, APMAP, LSM5, RPS19BP1, ENTPD2, PFDN5, UBE2Q2, LDB1, CHST12, HEXA, LIX1, OMG, NDP, SEMA5B, TPRG1L, LCAT, PSMB5, TRAPPC2, PAFAH2, SPAG8, RBP1, NREP, APP, MRPS14, PDE8B, PRMT6, WDR83OS, NKAIN4, TSC22D3, ATOX1, DHRS13, ITPA, TAF11, TXN, POLR2G, CAMK2A, FXYD1, MXD3, PRDX2, TEX264, C11orf71, SS18L2, RNF170, ATP1B2, TMEM141, IDH1, INSIG1, RPS15, MRPL27, HINT2, MANF, VMAC, CKB, TMEM74B, FAM181B, EIF4A1, NME1, LIMD2, NKX2-2, GNG2, CHCHD10, MAGEH1, PPP1R3G, ITGB4, MAPT, FBXO2, NCAM1, PSMB1, CD9, SOD2, CDH2, RPN2, MRPL41, CST3, CHMP5, PBXIP1, PRDX1, NAT14, FUCA1, NDUFS3, EEF1A1, TMTC2, RPS19, SYBU, NIT2, GPM6A, PGPEP1, VWA1, ITGB5, MRPL11, THBS3, ZFP14, CDH11, APOE, HIP1R, SLC50A1, NAGK, CLU, MIF, ATP6AP2, OLIG1, TIMM17A, GGH, RGS19, OXLD1, CBR1, TBC1D7, UQCR10, MXD4, HSBP1, CXCL14, ARPC1A, CGREF1, SRSF9, STMN1, CA2, RPS21, ATP1B1, PCDHB12, LOC728392, ID1, COA3, SSBP4, COX5A, NEDD8, JOSD2, TXN2, METRNL, NINJ1, ATP6V1G1, REEP5, NDUFB3, RPLP2, BNIP3L, S100B, BTG2, MDH1, PIGM, GPX1, SNRPD1, TSPAN15, RPS29, BTBD17, SMPDL3A, PDIA4, APLP1, NDUFS6, NDRG2, RWDD3, PTGDS, LSM6, DPM3, CNTFR, ARPC1B, PAQR8, NPC2, TIMM13, NSG1, CEP15, GM2A, RFTN2

Column: NIHMS1841143-supplement-SuppTable-3.xlsx-shared_downregulated-Genes_downregulated_in_the_absence_of_FOXO3_in_GSCs_and_aged_NSCs
Caption: between these conditions (p = 6.56 × 10−115 Fisher’s exact test; Figures7B and S9A–C; **Table S3**)
Genes (246): DRAM1, SLC7A6, RAB27B, CITED2, RGS7, SORD, CAND2, PPAT, RIC8B, SH3BGRL2, MYOF, FER, CD274, IFT56, ZBTB40, TECRL, ABCC6, FAM53A, EEFSEC, HPCAL4, C11orf68, WNT4, ZBTB2, NOL4, ZNF335, TJP2, DNAI7, LHX6, DSG2, CEP95, GATA6, UBE2J1, PIK3R4, ERCC6L, ZNF365, DNAJC6, SLAIN2, LRP2BP, TECTA, SYNPO2, PCDH20, KLHL20, CDKL2, FAT4, CDKN2AIP, F5, BANK1, WNK4, CFAP69, ALS2, KCNN1, ASCC2, MAP3K14, PARP8, CTSS, PAWR, RAD54B, FSIP2, EGR2, FAS, DRC1, SP140, STAB1, SERPINB8, KIF24, NT5DC3, SLC30A2, FBXO30, ANO1, AP3B1, CCDC169-SOHLH2, CRY1, CDH5, NXF3, PGBD1, NOA1, IL15, TOP3B, ABCG1, GTF2F1, RIGI, C2CD3, PAPPA2, ARID5B, TRIM35, LMO7, DNHD1, INTU, PKD1L1, TMEM67, MTO1, PARP12, DNAH3, CCDC148, TEK, HELZ2, HDAC9, CYBRD1, SPAG1, NAF1, DNAI4, NCAPG, NSUN4, ALDH1L2, LRRC8E, SH2D3C, NR3C2, CMTM4, ELMO1, GCNT1, MUC20, ZNF23, DTWD1, RASEF, SLC26A7, FLVCR2, CDCA2, REST, NLRC4, CNTNAP3, HECW2, IFNLR1, RFX1, ENPP3, ERI1, LURAP1L, CTSE, WDR43, SLC29A3, SLC35F2, SIDT1, BBS10, IQUB, MFSD6, GALK2, OVGP1, PRMT2IP, ARL5B, TEAD4, CORO7-PAM16, ADCY10, METTL15, SHISA6, RANGAP1, CAMSAP3, SCIN, TRIM21, ANKRD33B, ZFP41, HMCES, PNPLA2, EML1, HEPACAM2, CD93, BMAL1, STARD8, AMDHD1, BEND7, GRM8, CD22, ZFAT, ZNF202, TLE3, LAMP3, KDM7A, DNAL4, TBC1D5, NKAIN2, LYN, INPP5B, PTPN5, ABHD8, CFAP53, CMTM6, RAD51D, DNAH6, USP39, DNAJC25, ZNF585A, ANO9, DMKN, TERF2, PIGW, ZNF623, SLC25A25, IFI16, FARP2, PLCXD2, SACK1G, ARHGEF3, CNTNAP2, NAP1L2, XPO4, STXBP1, OXTR, IP6K1, FBXW10, SCAF8, C7, CRP, ZC3H7B, COG1, CDK6, ZBBX, KIF27, FRMD3, UVRAG, TNFAIP3, MACC1, SPMIP4, ALOXE3, APLF, GFI1, DLG3, GRIN2B, BMS1, TAF3, CEACAM19, ABLIM3, CLDN1, TBX4, SLITRK6, SNX33, ACTC1, SPICE1, TRMT44, TTI2, DEPDC1, SAP130, LMAN1, ZBTB7C, EIF2B2, PTPRK, PRRC2B, SENP2, TTC39C, SERTAD4, BDNF, DMGDH, NT5DC1, RNF169, ADAM19, FANCM, NTN4, LRRK1, TICAM1
